Paper: PMC5597128
Gene lists read by software from the paper's tables and supplementary files (Rummagene). Names were converted to human gene symbols, whatever the organism studied; row order is not kept.

Column: pone.0182901.s003.xlsx-Supplementary_Table_S5-Unnamed_1
Caption: main difference between our groups of patients is contributed by the CNVs in GSTT1 (**S3 Table**)  Differences between groups of patients due to CNVs in GSTT1.(XLSX)  Click here for additional data file
Genes (11): CYP1A2 CYP2A6 CYP2C19 CYP2C9 CYP2D6 CYP2E1 CYP3A4 CYP3A5 GSTM1 GSTP1 GSTT1
